Gene lists read by software from the paper's tables and supplementary files (Rummagene). Names were converted to human gene symbols, whatever the organism studied; row order is not kept.

Genes (7): CD14, CD209, CD40, CD80, CD83, CD86, ICAM1
Column: v1.xml-Table_I-Unnamed_0

Paper: PMC2843563
